Paper: PMC9797315
Gene lists read by software from the paper's tables and supplementary files (Rummagene). Names were converted to human gene symbols, whatever the organism studied; row order is not kept.

Column: 1147545.f1.docx-1-Gene
Caption: Table S1: Sequence of primers for the qRT-PCR experiment. Table S2: Statistical parameters of the hybrid metabolic activity-related prognostic model. Table S3: Clinical data of patients in the validation set. Table S4: Statistical parameters of the correlation analysis in Figure 6(d). Figure.S1: The batch effect removal of the validation set.Figure.S2: The effect of the DLD gene on the proliferation ability of renal carcinoma cells  Click here for additional data file
Genes (8): DLD, ALDH6A1, PHKA2, SLC25A4, NNT, ANGPTL4, PDHA1, SUCLG1

Column: 1147545.f1.docx-3-Y
Genes (6): EGFR, CD274, MTOR, EPAS1, HIF1A, VEGFA
